Source: Rummagene, which extracts columns of genes from supplementary tables. Genes are given as human symbols even where the study used another organism, and not in the table's order.

Genes (20): FLI1 SOX2 ERG SPP1 RUNX1 SERPINE1 GAPDH MMP9 ZFPM1 NFE2 TIE1 CHI3L1 PLAUR GATA1 CCL2 CXCL8 POU5F1 GATA2 MAFK PF4
Column: CPR-54-e13002-s003.docx-2-Gene_Name
Caption: references. 20 , 21 The composition of the BEL medium is listed in Table **S1**  Supplementary Material  Click here for additional data file

Paper: PMC8016648
